Source: Rummagene, which extracts columns of genes from supplementary tables. Genes are given as human symbols even where the study used another organism, and not in the table's order.

Genes (5): AGTPBP1, AGBL5, AGBL2, AGBL1, AGBL3
Column: RA-011-D1RA02357H.nxml--Polymer; RA-011-D1RA02357H.nxml--Time_h
Caption: reach 160 wt% and 140 wt%, respectively, after 24 hours of exposure to I2 (**Table 2**)  Summary of iodine adsorption and desorption of copolymers CCP1–5CCP1CCP2CCP3CCP4CCP5

Paper: PMC8697800
